Gene lists read by software from the paper's tables and supplementary files (Rummagene). Names were converted to human gene symbols, whatever the organism studied; row order is not kept.

Genes (20): CDKN2A, COL10A1, COL1A1, COL2A1, FABP4, KLF4, LEP, LPL, MYC, NANOG, NES, POU5F1, PPARG, PRG4, SOX2, SOX9, TP53, TWIST1, UCP1, ZEB1
Column: main.nxml--Marker_gene
Caption: factors (TWIST1, ZEB1, SNAIL1) using GAPDH (Glyceraldehyde 3-phosphate dehydrogenase) as the endogenous control gene (**Table 2**)  Summary of TaqMan PCR marker gene Assay IDStemnessKLF4MYCNANOGNESNOVPOU5F1SOX2SenescenceCDKN2ATP53AdipogenesisFABP4LEPLPLPPARGUCP1ChondrogenesisCOL1A1COL2A1COL10A1PRG4SOX9EMT transcription factorTWIST1ZEB1Housekeeping

Paper: PMC10519827
